Paper: PMC6612117
Gene lists read by software from the paper's tables and supplementary files (Rummagene). Names were converted to human gene symbols, whatever the organism studied; row order is not kept.

Column: 12879_2019_Article_4210.nxml--Antibiotics
Caption: for tested antibiotics was recorded by most non- Enterobacteriaceae isolates. As shown in Table **5**  Antibiotics resistance patterns of non- Enterobacteriaceae group at HUCSH, Southern EthiopiaAmpGenCRPCTRCAZNORAUGCOTCAFMERTAT
Genes (7): CALCR, CRP, GEN1, KAT2B, MERTK, SLC29A1, TAT
